Source: Rummagene, which extracts columns of genes from supplementary tables. Genes are given as human symbols even where the study used another organism, and not in the table's order.

Genes (5): GAPDH MMP2 MMP9 MPO TIMP1
Column: 12872_2016_Article_301.nxml--Unnamed_0
Caption: used for control of internal gene expression. The primers for GAPDH, L-type calcium channel α**1**  RNA primer sequencesGAPDHCav1.2Kv4.3MPOMMP-2MMP-9TIMP-1

Paper: PMC4921022
